Paper: PMC4974206
Source: Rummagene, which extracts columns of genes from supplementary tables. Genes are given as human symbols even where the study used another organism, and not in the table's order.

Column: 40064_2016_Article_2923.nxml--Unnamed_0
Caption: subjects compared with that in HDs in both CD8hi and DN MAITs ( Table **3**)  Changes in the cell surface antigen expression between HD and UT, and UT and IFNβ-treated subjectsDNDifferenceaCCR5CCR6CD28CD45ROCD49dCD95CD107aCD127CD150CD279ICOSNKG2D
Genes (14): CCR4, CCR5, CCR6, CD244, CD27, CD28, DPP4, FAS, ICOS, IL7R, KLRK1, LAMP1, PDCD1, SLAMF1

Column: 40064_2016_Article_2923.nxml--Markers
Genes (10): CCR5, CCR6, CD28, FAS, ICOS, IL7R, KLRK1, LAMP1, PDCD1, SLAMF1
